Gene lists read by software from the paper's tables and supplementary files (Rummagene). Names were converted to human gene symbols, whatever the organism studied; row order is not kept.

Genes (13): KITLG, NR3C1, SLC6A4, CRHR1, MORC1, IL6, MAOA, MT-ND6, SSTR4, SKA2, OXTR, BDNF, FKBP5
Column: 41398_2021_Article_1207.nxml--Gene_s
Caption: As displayed in Table **2**  Childhood adversity and candidate gene methylation in adult samplesNR3C1NR3C1BDNFOXTRNR3C1FKBP5NR3C1ERαNR3C1MAOANR3C1BDNFMAOAMAOBSLC6A4FKBP5CRHR1SLC6A4HTR1AHTR1B5-HT3ARMAOAOXTRIL-6BDNFSKA2KITLGSSTR4KappaMORC1MT-ND6BAGE (B-melanoma antigen)LINE-1

Paper: PMC7896059
